Gene lists read by software from the paper's tables and supplementary files (Rummagene). Names were converted to human gene symbols, whatever the organism studied; row order is not kept.

Genes (266): ACTB, ACTG1, AIF1, ANXA5, APBB1IP, AQP3, ARF1, ARPC1B, ARPC2, ARPC3, ARPC4, ARPC5, ATP5F1A, ATP5MC1, ATP5MG, ATP5PB, ATP5PF, ATP6V0B, ATP6V1G1, B2M, BANF1, BCAP31, BLVRB, BST2, BZW1, C1QB, C1QC, C4BPA, CALM1, CALR, CANX, CAPRIN1, CAPZA2, CD63, CD68, CFL1, CFP, CHMP2A, CLTA, CORO1B, COX4I1, COX5A, COX5B, COX6A1, COX7B, COX7C, COX8A, COXFA4, CREG1, CSF1R, CSRP1, CST3, CSTB, CTRC, CTSB, CTSC, CTSD, CTSH, CTSS, CYBA, DAZAP1, DBI, EEF1B2, EEF1D, EEF1G, EEF2, EIF2S2, EIF3A, EIF3E, EIF3G, EIF4A1, EIF4B, EIF5, ELOB, ENO1, ERBB3, EVL, FABP5, FCER1G, FCGRT, FERMT3, FOXJ3, FTL, GAPDH, GLUL, GM2A, GMFG, GNAI2, GNB2, GNG10, GPR82, GPX1, GRB2, GRN, H2AZ1, H2AZ2, H3-3A, HEBP1, HINT1, HLA-DRA, HMOX1, HNRNPA3, HNRNPK, HNRNPM, HPGD, HPRT1, HSD11B1L, HSP90AB1, HSP90B1, HSPE1, IFI6, IFITM3, IL18, ITGB2, ITM2B, LAMP1, LAMTOR4, LAPTM4A, LGMN, LIPA, MAGT1, MAN2B1, MAT2B, MIF, MOB1A, MORF4L1, MRFAP1, MT-ATP6, MT-CO1, MT-CO2, MT-CO3, MT-CYB, MT-ND1, MT-ND3, MT-ND4, MT-ND5, MYL12A, MYO5A, NANS, NAP1L1, NDUFS5, NME2, NPM1, NUCKS1, NUCLEOLIN, NUDT3, OAZ1, OS9, PAIP2, PARK7, PDIA3, PDIA6, PFN1, PHF23, PLVAP, POLR1D, PPIB, PRDX1, PRDX2, PRPS2, PRR13, PRXL2A, PSAP, PSMA3, PSMA6, PSMA7, PSMB1, PSMB2, PSMB9, PTMA, PTPN6, RABAC1, RACK1, RAN, RARRES1, RPL10, RPL11, RPL17-C18orf32, RPL22, RPL23, RPL24, RPL27, RPL27A, RPL28, RPL29, RPL3, RPL32, RPL34, RPL35, RPL36AL, RPL37, RPL38, RPL5, RPL6, RPL7, RPL7A, RPLP0, RPLP2, RPS11, RPS12, RPS13, RPS15, RPS16, RPS17, RPS18, RPS20, RPS21, RPS23, RPS24, RPS25, RPS27A, RPS29, RPS3, RPS3A, RPS4X, RPS5, RPS6, RPS7, RPS8, RPS9, RPSA, S100A10, S100A11, SAP18, SCP2, SCPEP1, SEC61B, SELENOP, SERBP1, SERF2, SFT2D1, SH3BGRL3, SH3GLB1, SLC25A3, SLC25A6, SLC40A1, SNX6, SPCS1, SPIC, SQSTM1, SSB, SSR2, SSR3, SSR4, ST13, STPG4, SUMO2, TALDO1, TAX1BP1, TGFBI, TKT, TLN1, TMA7, TMBIM6, TMED5, TMEM59, TMSB10, TPI1, TPM3, TPT1, TYROBP, UBB, UBL5, UBXN1, VCAM1, WDR83OS
Column: 41597_2025_4957_MOESM6_ESM.xlsx-M2_Macrophage-gene

Genes (1147): AAK1, ABCA1, ABCC5, ABHD12, ABI1, ABR, ACADM, ACAP2, ACER3, ACIN1, ACO2, ACOT9, ACP2, ACSF2, ACSS3, ACTN1, ADA, ADA2, ADAM10, ADAM9, ADCY4, ADGRE5, ADGRG6, ADIPOR2, ADM, ADORA3, AEBP2, AFAP1L1, AFF1, AFF4, AFTPH, AGFG1, AK1, AKAP7, AKAP9, AKIRIN1, AKIRIN2, AMD1, ANKFY1, ANKRD10, ANKRD12, ANKRD13A, ANKRD42, ANKS1A, ANO6, ANXA1, ANXA11, ANXA5, AP1AR, AP2M1, AP3B1, APBB1IP, APC, APLP2, APP, AQP3, ARB2A, ARF4, ARFGEF1, ARGLU1, ARHGAP10, ARHGAP17, ARHGAP21, ARHGAP24, ARHGAP26, ARHGAP27, ARHGAP30, ARHGAP32, ARHGAP35, ARHGAP5, ARHGEF2, ARHGEF3, ARID1A, ARID1B, ARID4A, ARK2N, ARL5B, ARL6IP1, ARL8B, ARRDC3, ARV1, ASAH1, ASH1L, ASPH, ASXL2, ATF3, ATF6, ATF7IP, ATG3, ATG4C, ATOSA, ATP10D, ATP11C, ATP13A3, ATP1A1, ATP1B1, ATP2B1, ATP5F1A, ATP6V1A, ATP6V1C1, ATRAID, ATRX, ATXN1, ATXN2, ATXN7, AVPI1, AXL, AZIN1, B4GALT1, B4GALT6, BABAM2, BAG3, BAZ2B, BBX, BCAP29, BCLAF1, BDP1, BICRAL, BIN2, BIRC6, BLVRA, BLVRB, BMP2K, BMPR2, BRD2, BST2, BUD23, C1QB, C1QC, C3orf38, C4BPA, C6orf62, CAB39, CACNA1D, CACUL1, CACYBP, CADM1, CADPS2, CALR, CALU, CAMK2D, CAMKK1, CAMLG, CAMTA2, CANX, CAPRIN1, CARD11, CARMIL1, CASK, CASP10, CASP7, CCDC186, CCDC88A, CCDC91, CCDC93, CCND2, CCNL1, CD163, CD164, CD244, CD2AP, CD302, CD53, CD58, CD63, CD68, CD80, CD82, CDC42BPA, CDC5L, CDH2, CDK12, CDK14, CDK19, CDK5RAP2, CDKAL1, CDS1, CECR2, CEMIP2, CEPT1, CERT1, CFAP20, CFP, CHD2, CHD9, CHKA, CHORDC1, CHSY1, CISD2, CLASP2, CLDN10, CLEC4F, CLINT1, CLK1, CLK4, CLOCK, CLTA, CLTC, CMKLR1, CMSS1, CMTR1, CMYA5, CNOT2, CNOT4, COL25A1, COMMD10, COMMD6, COP1, COPB1, COQ10B, CORO1B, CPEB3, CPEB4, CRACDL, CRADD, CREB3, CREG1, CRK, CRTC3, CRY1, CSF1R, CSNK1A1, CSRNP1, CSRP1, CSTF3, CTDSPL2, CTNNA1, CTNNB1, CTNND1, CTSA, CTSC, CTSD, CTSS, CTTNBP2NL, CUL1, CXADR, CYBRD1, CYFIP2, CYP20A1, DAPK1, DARS1, DAZAP1, DCAF8, DCLK1, DCTN2, DDIT4, DDOST, DDRGK1, DDX39B, DDX42, DDX46, DDX5, DENND1A, DENND2C, DENND2D, DESI1, DHX9, DIAPH2, DIP2B, DISC1, DLG1, DLST, DMXL1, DNAJA1, DNAJB1, DNAJB4, DNAJB9, DNAJC1, DNAJC13, DNAJC3, DNASE1L1, DNMBP, DOCK11, DOCK2, DOCK4, DPP7, DPY19L1, DPYD, DRAM2, DST, DTX2, DUSP1, DUSP10, DUSP6, DYM, DYNC1I1, DYNC1I2, DYRK1A, ECI2, ECPAS, EFR3A, EGFL7, EHD1, EIF3A, EIF4G2, EIF4G3, EIF5, ELF2, ENPP4, ENTPD1, EPB41, EPB41L2, EPB41L3, EPC1, EPS15, ERBIN, ERO1A, ERP29, ETFA, ETV6, EVI2B, EVI5, EVL, EXOC4, EXOC6, EXOC6B, EXT1, F11R, FABP5, FAF1, FAM120A, FAM13A, FAM13B, FAM193A, FAM91A1, FAR1, FBXL17, FBXL20, FBXO11, FBXO22, FBXO33, FBXO6, FBXW11, FCGRT, FCHO2, FER, FERMT3, FES, FGD2, FGGY, FHL2, FILIP1L, FKBP5, FMO4, FNBP4, FNDC3A, FNIP1, FNIP2, FNTA, FOS, FOSB, FOXN2, FOXN3, FRMD4A, FRMD4B, FRMPD1, FTL, FUBP1, FUS, FUT8, G2E3, GAB2, GADD45A, GALM, GALNT1, GALT, GAPVD1, GATAD2B, GBF1, GCC2, GCNT2, GDAP2, GFM1, GGA2, GGCX, GHSR, GLCE, GLG1, GLUL, GMNN, GNS, GOLGB1, GOLIM4, GOLM1, GPCPD1, GPD1L, GPHN, GPI, GPM6B, GPR137B, GPR82, GRB2, GRK3, GRN, GSK3B, GTF2A1, GTF2B, GTF2I, GTF3C1, GYG1, H2BC21, HACD2, HACD3, HAPSTR1, HBP1, HDIP1, HEATR3, HEBP1, HECTD1, HECTD4, HERC1, HERC2, HERC4, HERPUD1, HES1, HIF1A, HIPK3, HMOX1, HNRNPD, HNRNPDL, HNRNPH1, HNRNPH3, HNRNPLL, HOMER1, HOOK3, HPRT1, HSP90AA1, HSP90B1, HSPA4, HSPA5, HSPA8, HSPB1, HSPD1, HSPH1, ICAM1, ICAM2, ID2, IDH2, IFNAR2, IFNGR1, IFT57, IGF2R, IGSF6, IL10RA, IL18, IL6ST, ILF3, ILRUN, INPP4A, INPP4B, INTS6, IPO7, IRF5, IRF8, ITGA2B, ITGA9, ITGAM, ITGAV, ITGB1, ITGB2, ITGB5, ITM2B, ITPK1, ITPR2, ITPRID2, IVNS1ABP, JADE1, JDP2, JMJD1C, JMY, KANK1, KANSL1, KATNIP, KCNQ5, KCP, KDM1B, KDM2A, KDM4C, KDM6A, KDSR, KHDRBS1, KIF13A, KIF1B, KIF5B, KIN, KLF12, KLF2, KLF4, KLF6, KLHL13, KLHL15, KMO, KPNA1, KPNA4, KPNB1, KTN1, KYNU, LAP3, LAPTM4A, LARP1, LARP4, LAX1, LCOR, LCORL, LDLRAD4, LGALS8, LGMN, LIN7A, LIPA, LMAN2, LMBRD1, LNPK, LNX2, LPAR1, LPCAT3, LPIN1, LPIN2, LPP, LRBA, LRCH1, LRMDA, LRPAP1, LRRC8C, LRRFIP2, LRRK1, LTC4S, LUC7L3, LY9, LYN, MACROD2, MAF, MAGT1, MAN1A1, MAN2A1, MAN2B1, MAP1LC3B, MAP2K5, MAP3K2, MAP3K5, MAP4, MAP4K3, MAPK14, MAPK6, MAPK8, MAPKAP1, MARCHF1, MARCHF5, MARCHF7, MARK3, MAT2A, MB21D2, MBD5, MBNL2, MCCC1, MCUB, MDM2, MED13, MEF2A, MERTK, MESD, MGAT4A, MGLL, MIA3, MICAL1, MIDEAS, MIS18BP1, MITF, MKLN1, MLLT10, MLXIP, MMP14, MOB1A, MOB4, MON2, MORF4L2, MPC2, MPDZ, MPP1, MRPS18A, MRTFA, MSL3, MSMB, MSR1, MTDH, MTF2, MTMR12, MTMR3, MTR, MX2, MYDGF, MYLIP, MYO5A, MYO9A, NAA50, NAGK, NAMPT, NASP, NBN, NBR1, NCEH1, NCF2, NCK1, NCK2, NCKAP1L, NCOA4, NCOA7, NDRG2, NDUFV2, NEBL, NECAP2, NEDD4L, NF1, NFATC3, NFE2L1, NFIA, NFKBIZ, NFYC, NKG7, NKTR, NMT1, NONO, NOP56, NPAS3, NPL, NPTN, NR3C1, NR3C2, NRBP1, NRIP1, NRP2, NSD1, NT5C2, NTN1, NTN4, NUB1, NUDC, NUFIP2, NUP153, OGFRL1, ORC4, OS9, OSBPL11, OSBPL1A, OSBPL9, OSR1, OSTC, OSTM1, OTULINL, OXCT1, P2RY13, P3H1, P4HA1, PABPC1, PACSIN2, PALMD, PAMR1, PARD3B, PARP8, PBRM1, PCF11, PCM1, PCYT1A, PDE3B, PDE7B, PDGFC, PDIA3, PDIA4, PDIA6, PDLIM5, PDS5B, PEAK1, PECAM1, PER1, PFKFB4, PGCKA1, PHACTR1, PHF3, PHIP, PHKB, PHLPP1, PHTF2, PID1, PIGA, PIK3C2A, PIK3CA, PIK3CB, PIK3CG, PIK3R1, PIP4K2A, PJA2, PKN2, PLA2G4A, PLCB4, PLCL2, PLD1, PLD3, PLEKHA5, PLIN2, PLK2, PLOD1, PLVAP, PNISR, PNKD, PNN, POLR1D, POLR3H, POR, POU6F2, PPARG, PPIG, PPM1L, PPP1CB, PPP1R10, PPP2R2A, PPP2R3A, PPP2R5C, PPP2R5E, PPP4R3A, PPP4R3B, PPP6R2, PPP6R3, PRAM1, PRCP, PRDM2, PRKACB, PRKAG2, PRKAR2A, PRKAR2B, PRKG1, PRP4K, PRPF39, PRPF40A, PRPS2, PRR13, PRRC2B, PRRC2C, PRSS55, PRXL2A, PSAP, PSMA3, PSMA5, PSMC6, PSMD1, PSMD7, PSME4, PTBP3, PTK2B, PTPN12, PTPN6, PTPN9, PTPRA, PTPRC, PTPRJ, PTPRK, PTTG1IP, PUM1, PUM2, PXK, PYGL, QKI, QRICH1, QTMAN, R3HDM1, R3HDM2, RAB10, RAB32, RAB40B, RAB5A, RAB9A, RABEP1, RABGAP1, RAD51B, RALB, RALY, RANBP2, RANBP9, RAP1B, RAP1GAP2, RAPGEF2, RARRES1, RASA1, RASAL2, RASGEF1B, RASGRP2, RASSF4, RASSF8, RBBP6, RBKS, RBM14, RBM25, RBM39, RBM47, RBM5, RBM6, RBMXL1, RCOR1, RELL1, RER1, RESF1, REV3L, RFX7, RGL1, RGS1, RGS2, RHOA, RHOB, RHOH, RHOQ, RIC1, RICTOR, RIN2, RIOK3, RIPK1, RLF, RMND5A, RNF10, RNF111, RNF138, RNF145, RNF169, RNF2, RNF38, RNF4, RNGTT, RNPS1, ROCK1, ROCK2, RPAP2, RPIA, RPN2, RPRD2, RPS6KC1, RRBP1, RSBN1L, RSF1, RSRC1, RSRC2, RTF1, RTN4, RXYLT1, RYBP, RYR2, SAMD4A, SAR1B, SARAF, SBF2, SCAF4, SCAF8, SCMH1, SCP2, SCPEP1, SDF4, SEC24B, SEC31A, SEC63, SEL1L, SELENOP, SELENOS, SENP6, SERINC3, SESN3, SETD2, SF3B1, SFPQ, SFT2D1, SGMS1, SGPL1, SGPP1, SH3GLB1, SH3PXD2B, SHC3, SIK2, SIK3, SKP1, SLC10A1, SLC11A1, SLC16A10, SLC16A7, SLC25A17, SLC25A20, SLC25A33, SLC25A4, SLC30A5, SLC31A1, SLC31A2, SLC38A2, SLC38A6, SLC38A9, SLC39A11, SLC39A8, SLC3A2, SLC40A1, SLC45A3, SLC45A4, SLC6A6, SLC7A7, SLC7A8, SLC8A1, SLC8B1, SLC9A9, SLCO2B1, SLTM, SMAD2, SMAP1, SMARCA2, SMARCA4, SMARCC1, SMC1A, SMCHD1, SMG1, SMNDC1, SMOC1, SMU1, SMURF2, SMYD3, SND1, SNRNP70, SNTB2, SNX14, SNX18, SNX2, SNX24, SNX29, SNX30, SNX9, SON, SOS1, SPAG9, SPCS2, SPEN, SPIC, SPIDR, SPIRE1, SPPL3, SPTBN2, SPTLC2, SQSTM1, SRC, SREK1, SRGAP1, SRGAP2, SRPRA, SRSF11, SRSF2, SRSF3, SRSF4, SRSF5, SRSF6, SRSF7, SS18, ST13, ST3GAL5, ST6GALNAC3, ST7L, STAG1, STARD3NL, STARD8, STAT1, STAU1, STK17B, STOM, STON2, STT3B, STX7, STX8, SUCLG2, SUCO, SUN2, SUPT20H, SUPT3H, SUSD6, SWT1, SYNJ1, TAB2, TAF15, TAF1D, TAOK1, TAOK3, TAPT1, TAX1BP1, TBC1D1, TBC1D5, TBC1D8, TBC1D9B, TBL1XR1, TCF12, TCF4, TCF7, TCF7L2, TENT2, TENT5C, TESK2, TET2, TEX14, TFEC, TGFBI, TGFBR3, THEMIS2, THOC2, TIA1, TIAL1, TIPARP, TKT, TLE4, TLK2, TLN1, TLR4, TLR8, TM2D2, TM9SF2, TM9SF3, TMBIM6, TMED10, TMED5, TMED9, TMEM106A, TMEM131, TMEM135, TMEM245, TMEM26, TMEM59, TMEM86A, TMX4, TNFRSF1A, TNFRSF21, TNIK, TNPO1, TNRC6A, TNS3, TOB2, TOMM20, TOP1, TOP2B, TOPORS, TOR1AIP1, TP53INP1, TPI1, TPP1, TRA2A, TRA2B, TRIM38, TRIO, TRIP12, TRPM7, TRPS1, TSPAN13, TSPAN4, TST, TTC13, TTC28, TTC3, TUBB4B, TUT4, TUT7, TXLNG, TXNDC15, TXNIP, TXNL1, TXNRD1, U2SURP, UBAP2, UBAP2L, UBC, UBE2E2, UBE2E3, UBE2K, UBE2NL, UBE2R2, UBE3A, UBQLN1, UBR3, UBR5, UBXN4, UFM1, UGCG, ULK2, UNC93B1, USO1, USP24, USP25, USP47, USP8, USP9X, UST, VAPA, VAPB, VAV1, VAV3, VCAM1, VCP, VMP1, VPS13A, VPS13B, VPS13C, VPS25, VPS26A, VPS41, VTI1A, WAPL, WASHC3, WDFY2, WDFY3, WDR7, WDR74, WSB1, WWOX, XIAP, XPR1, XRN2, YAF2, YIPF1, YTHDF2, YWHAQ, YWHAZ, YY1, ZBTB20, ZBTB38, ZC3H13, ZC3H14, ZC3H7A, ZCCHC14, ZCCHC7, ZDHHC14, ZDHHC17, ZDHHC3, ZEB2, ZFAND5, ZFAND6, ZFP36, ZFP36L1, ZFP36L2, ZFR, ZFYVE16, ZMIZ1, ZMYND11, ZNF148, ZNF207, ZNF277, ZNF326, ZNF366, ZNF407, ZNF609, ZNF618, ZNF644, ZNRF2, ZSWIM6, ZZZ3
Column: 41597_2025_4957_MOESM6_ESM.xlsx-PRKG1_Macrophage-gene

Genes (332): ABCA1, ABCC1, ABHD2, ABI1, ACAP2, ACIN1, ACSL1, ACSL4, ACTN1, ACTR2, ACTR3, ADAM17, ADAM19, ADD1, ADGRE5, AFF4, AHCTF1, ALOX5AP, ANKHD1, ANKRD11, ANKRD33B, ANTXR2, ARHGAP15, ARHGAP25, ARHGDIB, ARID1B, ARID4B, ARID5B, ARL15, ARRDC4, ASAP1, AUH, B2M, B4GALT5, BAZ1A, BCL2A1, BCLAF1, BIRC3, BRAF, BRD4, BTAF1, BTG1, C21orf91, C5AR1, CAB39, CAP1, CAPZA1, CASS4, CBLB, CCND3, CCNG2, CCNI, CCPG1, CD164, CD44, CD47, CD48, CD53, CDA, CDC42, CDH23, CEBPB, CEP120, CFD, CFLAR, CHD1, CHD2, CHST11, CLTC, CMIP, CNOT6L, CORO1A, CREB1, CREBBP, CREBRF, CRISPLD2, CSDE1, CSF2RB, CSF3R, CSNK1A1, CXCL2, CXCL8, CYLD, CYTH1, CYTIP, DDIT4, DDX3X, DENND11, DENND4A, DENND5A, DIAPH1, DNAJA1, DOCK2, DOCK8, DPYD, DUSP1, DUSP2, ELF1, ELL, ELL2, EP300, ETS2, EVI2B, FBXW11, FBXW7, FCHSD2, FGL2, FKBP5, FNBP4, FNDC3B, FNIP1, G0S2, GAB2, GFOD1, GLS, GLYR1, GNB1, GPAT4, GPBP1, GPCPD1, GSE1, HBP1, HCK, HCLS1, HERC4, HERC6, HMGB2, HNRNPC, HNRNPU, HPCAL1, ICAM1, IFIH1, IFIT1, IFITM3, IKZF1, IL10RA, IL1RAP, IQGAP1, ITGA4, ITGAM, ITPR2, IVNS1ABP, JAK1, JAK2, JARID2, JMJD1C, KANSL1, KDM6A, KDM7A, KMT2C, KMT2E, KSR1, LAPTM5, LCLAT1, LCP1, LCP2, LGALS3, LIMK2, LITAF, LMNB1, LRRK2, LYST, MAP3K2, MAP3K8, MAPRE1, MARCHF6, MARCKS, MBOAT1, MBP, MCTP2, MED13L, MGAT5, MIER1, MSN, MXD1, MYCBP2, MYO9B, NCF1, NCF4, NDEL1, NDFIP1, NDRG1, NFE2L2, NFIL3, NFKB1, NFKBIA, NIBAN1, NIPBL, NOTCH2, NUB1, NUMB, NUP98, ODC1, OSTF1, PAFAH1B1, PAG1, PAK2, PAPOLA, PARP12, PDE3B, PDE4B, PDE4D, PELI1, PFKFB3, PHACTR1, PHF11, PIAS1, PICALM, PIK3AP1, PIK3R5, PJA2, PLAUR, PLBD2, PLEK, PLEKHB2, PLEKHM3, PLXNC1, PMAIP1, PNP, PNRC1, PPARD, PPP1R12A, PPP1R15A, PPP3CA, PREX1, PRKCB, PSEN1, PSMB8, PTBP3, PTK2B, PTPN1, PTPRC, PUM1, RAB10, RAB1A, RAB7A, RAB8B, RALY, RANBP2, RAP1A, RASA2, RASSF2, RASSF3, RBM47, REL, RGS18, RGS2, RIPOR2, RNF13, RNF149, RPS6KA1, RUBCNL, RUNX1, SARAF, SAT1, SCAF11, SDCBP, SDS, SEC24A, SELL, SEMA4A, SF3B1, SGK1, SGMS1, SH3BP5, SIK3, SKAP2, SLAMF7, SLC71A2, SMAP2, SMARCA5, SNX10, SNX3, SON, SORL1, SP3, SPI1, SQSTM1, SRGN, SRI, SRRM2, SRSF5, ST6GAL1, ST8SIA4, STAG2, STEAP4, STK10, STK17A, STK17B, STK38L, STX11, SUPT4H1, SUSD6, SVIL, SYK, TGFBR2, TMCC1, TMEM154, TNFRSF1B, TNIP1, TNRC6B, TOM1, TOP1, TRAF3, TREM1, TRIB1, TSEN2, TUT7, TXNIP, UBE2B, UBE2D3, UBE2H, UBN1, UBR2, USP15, USP9X, VASP, VAV1, VNN1, VPS54, VSIR, WAPL, WAS, WDFY1, WDFY3, WDR33, WNK1, XPO6, ZDHHC18, ZFAND3, ZRANB2, ZSWIM6
Column: 41597_2025_4957_MOESM6_ESM.xlsx-Mast-gene

Paper: PMC12008294 (part 4 of 4)
